Source: Rummagene, which extracts columns of genes from supplementary tables. Genes are given as human symbols even where the study used another organism, and not in the table's order.

Genes (29): ARMC1, CASD1, CD9, CXADR, DBR1, DSG2, ERP29, FPGT, GALNT12, GALNT7, GANAB, HNMT, IDH1, ITGA5, MSX1, NUP37, PDGFB, PDIA3, PELO, PIGF, PRKAG1, PTPN13, RAB38, SLC35A5, SMG8, ST3GAL5, THAP1, TM9SF2, TSEN2
Column: fgene-12-633059.nxml--Module_greenyellow
Caption: hub genes in the greenyellow and turquoise modules of GSE81292, which were summarized in **Table 1**  Top 30 Hub Genes in the light green and turquoise module of GSE81292Gene nameSTC1SERPINE1GADD45BFOSL2BHLHE40IL6#BATF3CHSY1ZFP30CSF3MT4CCL2MAFFFKBP1ARGS16NR4A3ZNF167IL4RMTMR4ITPKCSPSB1EHHADHMT2APTX3#SUV420H1PTGIRFOSL1C6orf130XPO1C5orf54

Genes (28): BATF3, BHLHE40, CCL2, CHSY1, CSF3, EHHADH, FKBP1A, FOSL1, FOSL2, GADD45B, IL4R, ITPKC, KMT5B, MAFF, MT2A, MT4, MTMR4, NR4A3, OARD1, PTGIR, RGS16, SERPINE1, SPSB1, STC1, XPO1, ZBED8, ZFP30, ZKSCAN7
Column: fgene-12-633059.nxml--Unnamed_4

Paper: PMC8287190
